Gene lists read by software from the paper's tables and supplementary files (Rummagene). Names were converted to human gene symbols, whatever the organism studied; row order is not kept.

Genes (7): TLR6, ENDOG, PPARGC1A, HDAC6, TRAP1, RNF41, PARK7
Column: mmc2.xlsx-Sheet1-Unnamed_3

Genes (9): POLG2, FOXO3, RACK1, CTNS, STK25, CDKN1A, TRAP1, IL18BP, TLR6
Column: mmc2.xlsx-Sheet1-Unnamed_4

Genes (9): ABCD1, PDCD10, RNF41, PPIF, TLR6, RACK1, ABL1, PARP1, PARK7
Column: mmc2.xlsx-Sheet1-Unnamed_5

Genes (10): COQ7, CRYAB, ABCB7, LRRK2, DNA2, PARK7, CLCN3, FOXP1, FBLN5, TRAP1
Column: mmc2.xlsx-Sheet1-Unnamed_6

Genes (10): ABCD2, NET1, CLCN3, CYBA, TYMP, CTNS, DHRS4, PARK7, ENDOG, CDKN1A
Column: mmc2.xlsx-Sheet1-Unnamed_7

Genes (11): FLCN, CTNS, LRRK2, LOC102724560, TLR6, ABCD1, GPR37, FOXO3, SIGMAR1, FYN, RIPK3
Column: mmc2.xlsx-Sheet1-Unnamed_8

Genes (12): ABCB7, ABL1, PAWR, FBLN5, KLF2, MPV17L, PARK7, TLR6, HGF, SESN3, PRIMPOL, CYBA
Column: mmc2.xlsx-Sheet1-Unnamed_9

Genes (13): IL10, ENDOG, RACK1, ABCD2, INS, GRIN1, CLCN3, RIPK1, CYBB, PIKFYVE, DHFR, HGF, PRG3
Column: mmc2.xlsx-Sheet1-Unnamed_10

Genes (11): ENDOG, FBLN5, STK25, SIRT2, CYP1A1, NOXA1, CRP, STOX1, DUOXA2, RHOA, ABCD1
Column: mmc2.xlsx-Sheet1-Unnamed_11

Genes (9): SIRT5, PRDX4, FOXO3, FBLN5, ABCB7, ROMO1, SLC25A4, DHRS4, CYP1A2
Column: mmc2.xlsx-Sheet1-Unnamed_12

Genes (10): RIPK3, ABCD2, STOML2, FYN, PIKFYVE, MMP8, MAPK14, TXNRD2, HEBP2, CAMKK2
Column: mmc2.xlsx-Sheet1-Unnamed_13

Genes (13): G6PD, ABCD1, ABL1, NOXA1, NDUFC2, MT-CO2, MET, CYBA, PARK7, FOXO3, LIG3, PRDX3, TXNIP
Column: mmc2.xlsx-Sheet1-Unnamed_14

Genes (13): CAMKK2, ABCB7, DHRS4, ALOX5, RIPK3, GCH1, MEF2A, TUSC2, PPARA, CYP1B1, PLCG2, DDR2, MPV17L
Column: mmc2.xlsx-Sheet1-Unnamed_15

Genes (13): PJVK, AKR1C1, MET, ABCD2, ADGRB1, MPV17, AATF, SLC30A10, PRDX3, FYN, FOXP1, ZNF277, CLCN3
Column: mmc2.xlsx-Sheet1-Unnamed_16

Genes (12): SLC18A2, PAWR, NFE2L2, GADD45A, MPV17L, FOXO3, RAB27A, NOXO1, PDCD10, OPA1, SESN1, RIPK3
Column: mmc2.xlsx-Sheet1-Unnamed_17

Genes (11): RRM2B, DDR2, TREX1, ZNF277, PINK1, HIF1A, PARK7, ALOX5, SLC5A3, AGT, CRP
Column: mmc2.xlsx-Sheet1-Unnamed_18

Genes (13): POLG, TUSC2, FYN, SOD2, AGTR1, PDE8A, PDCD10, HK2, GPR37, GRIN1, ROMO1, COA8, PARK7
Column: mmc2.xlsx-Sheet1-Unnamed_19

Genes (13): INS, PYCR1, HGF, SLC25A36, CLCN3, MPV17L, CRYAB, TREX1, TLR4, F2, HP, CFLAR, CHUK
Column: mmc2.xlsx-Sheet1-Unnamed_20

Genes (12): PARK7, ZNF205, TWNK, PINK1, INS, ARG2, PAGE4, IL10, LRRK2, MAPK14, F2RL1, AGAP3
Column: mmc2.xlsx-Sheet1-Unnamed_21

Genes (10): CTNS, PTK2B, RRM1, LRRK2, NOXO1, CHUK, GRIN1, RHOA, TXN, DUOXA1
Column: mmc2.xlsx-Sheet1-Unnamed_22

Genes (10): CYBA, AGAP3, CD36, DUOXA2, PPARGC1B, NR4A3, PXDNL, INS, FOXO3, METTL4
Column: mmc2.xlsx-Sheet1-Unnamed_23

Genes (8): GPR37L1, CRP, ARG2, LRRK2, ROMO1, CYP1B1, SSBP1, FPR2
Column: mmc2.xlsx-Sheet1-Unnamed_24

Genes (8): ROMO1, AKR1C1, GNAI2, TOP3A, RHOA, MMP3, PLK3, SIRPA
Column: mmc2.xlsx-Sheet1-Unnamed_25

Genes (8): GNAI3, DUOXA2, CRYGD, TP53, COL1A1, PLIN5, GADD45A, CRYAB
Column: mmc2.xlsx-Sheet1-Unnamed_26

Genes (7): CYP1B1, TEFM, MT3, PPARGC1B, DHFR, MMP8, MAPK14
Column: mmc2.xlsx-Sheet1-Unnamed_27

Genes (9): MET, MT-CO2, PIF1, DHFR, AGT, GRB2, NDUFC2, CRK, CCN2
Column: mmc2.xlsx-Sheet1-Unnamed_28

Genes (9): AGTR1, NFE2L2, NDUFC2, GRIN1, ROMO1, CTNS, SESN2, PRKN, NQO1
Column: mmc2.xlsx-Sheet1-Unnamed_29

Genes (10): PIKFYVE, MAOB, PLCG2, SLC25A33, ECT2, PAX2, DDR2, GSTP1, SIRPA, TAFA4
Column: mmc2.xlsx-Sheet1-Unnamed_30

Genes (10): EDN1, PPARA, ITGAM, F2, MMP8, CYBA, PAWR, ACP5, CRYAB, DNAJA3
Column: mmc2.xlsx-Sheet1-Unnamed_31

Genes (10): SLC30A10, CYBB, MPO, MGME1, ITGB2, ABCD1, EGFR, PON3, CRYGD, PDE8A
Column: mmc2.xlsx-Sheet1-Unnamed_32

Genes (10): SESN3, ENDOG, LEP, CYP1A1, PPARA, STK26, SPHK2, F2RL1, LONP1, MT-CO2
Column: mmc2.xlsx-Sheet1-Unnamed_33

Genes (9): DHFR, DUOXA2, AKT1, CYP1B1, ADGRB1, NDUFC2, CYP1A2, PTK2B, SLC30A10
Column: mmc2.xlsx-Sheet1-Unnamed_34

Genes (8): CYP1B1, DUOX2, TIGAR, PYCR1, CYP2E1, ABCB7, ERN1, RAB27A
Column: mmc2.xlsx-Sheet1-Unnamed_35

Genes (9): MAPT, PINK1, NOX4, ABCD2, AKR1C1, BCL2, SLC5A3, EZH2, DHFR
Column: mmc2.xlsx-Sheet1-Unnamed_36

Genes (9): NQO1, MMP8, FABP1, BCR, SLC18A2, BMP7, GADD45A, SIRT2, ACOX1
Column: mmc2.xlsx-Sheet1-Unnamed_37

Genes (9): TXN, SNCA, PLCG2, FOXM1, MT-CO2, FANCC, ECT2, DHFR, PINK1
Column: mmc2.xlsx-Sheet1-Unnamed_38

Genes (9): FER, FOXO1, NQO1, EDN1, NFE2L2, NR4A3, SLC18A2, SOD2, DUOX1
Column: mmc2.xlsx-Sheet1-Unnamed_39

Genes (8): EGFR, SETX, PPARA, FOXO3, DCXR, SESN2, BNIP3, DRD5
Column: mmc2.xlsx-Sheet1-Unnamed_40

Genes (9): ENDOG, BRCA1, TLR4, SLC30A10, RIPK1, PDGFB, SIRT5, AGT, FOXO3
Column: mmc2.xlsx-Sheet1-Unnamed_41

Genes (8): PDGFRB, INAVA, FPR2, AGTR1, GPR37L1, UCP1, KDM6B, AKT1
Column: mmc2.xlsx-Sheet1-Unnamed_42

Genes (9): EDN1, SPHK2, ERCC6, ZNF205, CD36, PLCG2, TFAP2A, ALOX5, SIRT1
Column: mmc2.xlsx-Sheet1-Unnamed_43

Genes (8): PID1, PIKFYVE, FOS, TP53, ADGRB1, ERN1, FYN, SLC25A33
Column: mmc2.xlsx-Sheet1-Unnamed_44

Genes (8): PRKCD, VDAC1, G6PD, RAB27A, F2, FXN, EZH2, COA8
Column: mmc2.xlsx-Sheet1-Unnamed_45

Genes (8): ABCD1, ABL1, FABP1, MPV17L, COA8, CD177, SLC5A3, CFLAR
Column: mmc2.xlsx-Sheet1-Unnamed_46

Genes (8): F2RL1, CCN6, GCH1, BECN1, ADGRB1, FYN, NCF1, FANCC
Column: mmc2.xlsx-Sheet1-Unnamed_47

Genes (8): AATF, CFLAR, FANCC, PRDX5, DUOXA1, SLC18A2, PTK2B, RAB27A
Column: mmc2.xlsx-Sheet1-Unnamed_48

Genes (8): ATG5, PTK2B, SNCA, GCH1, FER, CD36, ACE2, GNAI2
Column: mmc2.xlsx-Sheet1-Unnamed_49

Genes (7): ABCB7, CLEC7A, PAGE4, GNAI3, FKBP1B, FOXP1, SOD1
Column: mmc2.xlsx-Sheet1-Unnamed_50

Genes (5): GPR37, FOXO3, GRB2, SNCA, PLA2R1
Column: mmc2.xlsx-Sheet1-Unnamed_52

Genes (6): GRIN1, TLR4, SOD1, ANXA1, KDM6B, SIRT2
Column: mmc2.xlsx-Sheet1-Unnamed_53

Genes (6): FOXM1, UCP1, GSTP1, SIRT1, SOD2, HDAC2
Column: mmc2.xlsx-Sheet1-Unnamed_54

Genes (6): ZNF205, HGF, FOXO1, HIF1A, SYK, FOS
Column: mmc2.xlsx-Sheet1-Unnamed_55

Genes (6): FOXO3, SLC25A33, HEBP2, TGFB1, APEX1, HK2
Column: mmc2.xlsx-Sheet1-Unnamed_56

Genes (6): FXN, COA8, HSF1, HP, SIRT5, TGFBR2
Column: mmc2.xlsx-Sheet1-Unnamed_57

Genes (6): GBF1, APOA4, ABL1, BIRC2, THBS1, NNT
Column: mmc2.xlsx-Sheet1-Unnamed_58

Genes (6): FPR2, CFLAR, IL6, INS, FYN, TSPO
Column: mmc2.xlsx-Sheet1-Unnamed_59

Genes (6): CCN6, PRDX5, ITGAM, AQP1, TLR4, ALOX12
Column: mmc2.xlsx-Sheet1-Unnamed_60

Genes (6): IL10, ALOX5, ITGB2, DUOXA1, GCH1, TP53
Column: mmc2.xlsx-Sheet1-Unnamed_61

Genes (6): EIF6, JUN, CD36, FOXP1, ACOD1, FYN
Column: mmc2.xlsx-Sheet1-Unnamed_62

Genes (6): IFI6, SESN1, PAGE4, ERCC6L2, ARF4, TYROBP
Column: mmc2.xlsx-Sheet1-Unnamed_63

Genes (5): RHOA, RHOB, GPR37, MPV17L, ZNF205
Column: mmc2.xlsx-Sheet1-Unnamed_65

Genes (14): KCNE4, GAS1, C1QA, HAS2, ATP10B, VCAN, TWIST1, LDLRAD1, HCAR3, KCND2, NCAM2, C1QC, CNFN, SPINK5
Column: mmc3.xlsx-Sheet2-TableS2_The_gene_coefficients_in_the_RAS_model

Paper: PMC11334838
